Paper: PMC9671809
Gene lists read by software from the paper's tables and supplementary files (Rummagene). Names were converted to human gene symbols, whatever the organism studied; row order is not kept.

Column: 41591_2022_2014_MOESM3_ESM.xlsx-S6_metaQTLs-Unnamed_12; 41591_2022_2014_MOESM3_ESM.xlsx-S13_metaQTLs_comparison-Unnamed_17
Caption: In this study, we examined plasma metabolomes in **1**  Supplementary Tables 1–22
Genes (16): SULT2A1, FADS2, F12, COMT, PYROXD2, SLCO1B1, FADS1, TMEM258, SLC2A9, ZSCAN25, LIPC, ARSB, SLC22A24, HYAL3, FUT2, KLKB1

Column: 41591_2022_2014_MOESM3_ESM.xlsx-S16_MR_exp_microbioe_out_meta-Unnamed_11
Caption: In this study, we examined plasma metabolomes in **1**  Supplementary Tables 1–22
Genes (5): KCNH5, C6orf132, CAST, GRID2, IL6R
